Source: Rummagene, which extracts columns of genes from supplementary tables. Genes are given as human symbols even where the study used another organism, and not in the table's order.

Genes (5): ACTB, GAPDH, PPIA, TUBB3, YWHAZ
Column: 12672_2025_4119_MOESM2_ESM.docx-1-Gene; 12672_2025_4119_MOESM2_ESM.docx-2-Gene_Symbol

Paper: PMC12835475
